Paper: PMC9210941
Source: Rummagene, which extracts columns of genes from supplementary tables. Genes are given as human symbols even where the study used another organism, and not in the table's order.

Column: bpac013.nxml--Unnamed_3
Caption: (AKT1, IL1B, CCL5, MMP9, and ARRB1) classified as hub-genes based on their degree value. **Table 10**  Exploration of topological results for the top five hub-genesAKT1IL1BCCL5MMP9ARRB1
Genes (5): ARRB1, CD207, CHIT1, IL1RN, TNFAIP6

Column: bpac013.nxml--Hub_gene
Caption: (AKT1, IL1B, CCL5, MMP9, and ARRB1) classified as hub-genes based on their degree value. **Table 10**  Exploration of topological results for the top five hub-genesAKT1IL1BCCL5MMP9ARRB1
Genes (5): AKT1, ARRB1, CCL5, IL1B, MMP9
